Paper: PMC6249913
Source: Rummagene, which extracts columns of genes from supplementary tables. Genes are given as human symbols even where the study used another organism, and not in the table's order.

Column: 13148_2018_Article_583.nxml--Unnamed_0
Caption: a list of these enzymes along with their known inhibitors is shown in Table **2**  Histone lysine methyltransferases (KMTs) and their selective inhibitorsKMT2AMLL4HALRMLL2SETD1ASETD1BASH1SETD7KMT1CEHMT1H3-K9-HMTase 1H3-K9-HMTase 2H3-K9-HMTase 4PRDM2KMT6KMT3ASTOZMYND14KMT4KMT5ACGI85
Genes (10): KDM4B KDM3A KDM2B KDM4C KDM4A KDM5B KDM5D KDM6B KDM3B KDM5C

Column: 13148_2018_Article_583.nxml--Enzyme
Genes (23): SUV39H2 KMT5A NSD1 KMT2C EZH2 KMT5B PRDM2 SETD2 KMT5C SMYD2 DOT1L KMT2A SETDB1 ASH1L KMT2E SUV39H1 KMT2B EHMT1 EHMT2 SETD7 KMT2D SETD1B SETD1A

Column: 13148_2018_Article_583.nxml--Alias
Genes (15): KMT5B EHMT1 KMT5A EZH2 SETD1A DOT1L NSD1 SETD7 EHMT2 SETD2 KMT2A SETD1B PRDM2 SMYD2 KMT2C
